Paper: PMC2784255
Source: Rummagene, which extracts columns of genes from supplementary tables. Genes are given as human symbols even where the study used another organism, and not in the table's order.

Column: v1.xml-Table_2-Unnamed_0
Genes (9): GCHFR, QDPR, PTS, SPR, TPH2, PCBD1, GCH1, PAH, TH
